Paper: PMC5892915
Source: Rummagene, which extracts columns of genes from supplementary tables. Genes are given as human symbols even where the study used another organism, and not in the table's order.

Column: pbio.2002417.s001.xlsx-Fig_5-Numerical_values_for_Fig_5C
Caption: inflammation, and continuous inflammation, respectively. Underlying numerical values for panels B–F are provided in **S1 Data**  Raw numerical values for data presented in manuscript.(XLSX)  Click here for additional data file
Genes (11): CALCA CCL2 CCL5 CD40LG CXCL9 IL17A IL3 IL4 IL6 LIF VEGFA
